Source: Rummagene, which extracts columns of genes from supplementary tables. Genes are given as human symbols even where the study used another organism, and not in the table's order.

Genes (12): GAPDH, ETS2, RRP9, MAPK1, MAP3K1, HRAS, PIK3R1, PAK2, IL6, RAP1A, JUN, ITGA4
Column: 13062_2024_578_MOESM1_ESM.docx-0-Primer_name

Paper: PMC11660783
